Paper: PMC10918470
Source: Rummagene, which extracts columns of genes from supplementary tables. Genes are given as human symbols even where the study used another organism, and not in the table's order.

Column: Table1.docx-1-Rank_methods_in_CytoHubba
Genes (11): CPLX1, CPLX2, MCC, PRKACB, STAT1, STAT3, STX1A, STX1B, TLR4, VAMP1, VAMP7

Column: Table1.docx-1-Rank_methods_in_CytoHubba_1
Genes (8): CPLX2, FOS, MAPK3, PRKACB, STAT3, STX1B, TLR4, VEGFA

Column: Table1.docx-1-Rank_methods_in_CytoHubba_2
Genes (10): CPLX1, CPLX2, DLG4, FOS, MAPK3, PRKACB, STAT3, TLR4, VAMP1, VEGFA

Column: Table1.docx-1-Rank_methods_in_CytoHubba_3
Genes (10): ABL1, CPLX1, CPLX2, DLG4, MAPK3, MAPT, PRKACB, STAT3, TLR4, VEGFA

Column: Table1.docx-1-Rank_methods_in_CytoHubba_4
Genes (10): CANX, FOS, GRIN1, MAPK3, MAPT, PRKACB, STAT3, STX1B, VAMP1, VEGFA

Column: Table1.docx-1-Rank_methods_in_CytoHubba_5
Genes (10): CPLX1, CPLX2, FOS, GRIN1, MAPK3, PRKACB, STAT3, STX1B, TLR4, VEGFA

Column: Table1.docx-1-Rank_methods_in_CytoHubba_6
Genes (10): CANX, CPLX1, DLG4, GRIN1, MAPK3, PRKACB, STAT3, STX1B, TLR4, VEGFA

Column: Table1.docx-1-Rank_methods_in_CytoHubba_7
Genes (10): CPLX2, HTT, MAPK3, PRKACB, SNCA, STAT3, STX1B, TLR4, VAMP1, VEGFA
